Paper: PMC13580967
Gene lists read by software from the paper's tables and supplementary files (Rummagene). Names were converted to human gene symbols, whatever the organism studied; row order is not kept.

Column: ppat.1014603.s001.xlsx-Sheet1-Unnamed_1
Genes (558): GNA11, CKAP2, ATP6V1C1, COX6C, OAT, SEC63, SAR1B, MTPN, AGAP3, ZFX, JKAMP, TMEM165, IPPK, NKAP, SPDL1, KRCC1, ZNF76, ARPIN-AP3S2, RALGDS, ACTN4, HSPA4, COX16, MCUR1, TMEM230, RAB35, PAXIP1, MRS2, ELK4, PRP4K, CPSF2, FAM216A, NETO2, HIGD1A, NUP98, RTRAF, CENPA, UBN1, CNIH4, SON, SCAF11, SRSF11, ZNF317, TOR1AIP2, PSME3IP1, SMUG1, GTF2A1, BCCIP, RNF145, ZNF445, HEATR3, IWS1, SCLY, UBE2G2, BROX, RPF1, INIP, CCDC127, ARL6IP6, ZNF337, RIOX2, CIAPIN1, POLR2A, GIN1, NUP88, DNAJC8, DIABLO, SLC38A1, ZNF721, RAB31, HMGN3, PITRM1, SUPT16H, TMEM263, TFDP1, CYB5B, CEP95, UBR4, SLC6A6, AKIRIN2, ZDHHC7, TBPL1, HMGCR, RPN2, RTCA, HECTD1, SEC62, DAD1, ZNF706, NEK7, KCTD15, PPP1CC, ZFYVE27, SMC1A, TRAFD1, CASP8AP2, MED15, RNMT, GTF2I, LMO4, GTF3C3, WHAMM, ANKRD10, SLBP, GSK3B, TIMMDC1, OGA, CTBP1, AP3M1, POLG2, SH3GLB1, NGLY1, PEX2, ZNF395, NDUFV3, LAMP2, PSMD14, ZNF41, DCAKD, DCBLD2, RPL36A-HNRNPH2, PSMD12, FEM1B, SQLE, ZNF783, SNRPD1, AGPAT5, PTRH2, DHX8, CREG1, DDX1, ACAT1, SIRT1, TRA2B, MAP3K21, FAM76B, DDX3X, ABCF2, SRD5A1, MMADHC, TMEM59, BAZ1B, LUC7L3, RIOK1, TBK1, NUP42, PRCC, GET4, SPTSSA, CDC42BPB, SEC61A1, TRIM16, DGKE, ZNF346, THEM4, MAP7D1, NCOA5, TM2D1, FAM168B, EZH2, SETD3, ELAC2, PKM, CNOT9, PFDN4, UBE2J1, BRPF3, FUBP3, SETDB1, ANTXR1, LMBRD2, ITGB1BP1, COX15, NFX1, EAPP, LASP1, EPRS1, CASP2, NFYB, C1QTNF6, RMI1, CCNI, MTERF4, FOXK2, ZNF142, KCTD10, UBE2Z, WDR37, CAD, NASP, POLR3A, KCMF1, SARAF, GORAB, KCTD9, DDAH1, HEATR5A, ANP32A, NUFIP2, TMEM106B, CHD1L, NEMP1, RAP2A, HMGXB3, CDC123, HMGCS1, ERCC2, PPP6R3, ING3, SMG9, HIKESHI, PANK3, SRA1, PSIP1, AP3S2, STMP1, NUP54, RPRD1B, SEC23IP, ILKAP, PRELID3A, SECISBP2, DHX9, DAP3, FLNB, RCC1, SLC71A1, ZBTB2, PANK2, BCL2L11, KLHDC2, RAB5A, NABP1, ZNF473, POLD1, B3GALNT2, LRRC42, POLR1A, FANCL, ETS2, FERMT2, PSAP, MYH9, ZBTB11, SKP2, MDH2, ZNF496, JADE1, TOLLIP, ZNF106, RCC2, ETNK1, VASP, WAC, TPR, B4GALT5, FNBP4, CSRP2, TTC17, DPH5, PPP4R1, N4BP2L2, ADCY6, MPHOSPH6, SUN1, NR2C2, UGP2, LRRC8D, TM2D3, MOSPD1, CC2D1B, SEC13, POLR2B, RMC1, TXNDC5, FH, UBXN2B, TCERG1, ARPC4-TTLL3, ANKRD16, RNF138, LIG3, ZZEF1, DDX54, TMEM267, GPBP1L1, SUGP2, CD46, MCM3, WSB1, AVL9, ATP1B1, GSKIP, MRPS25, GOSR2, PYGB, DTX4, NAT10, PELP1, HPS3, BAG3, GTF2B, ANKRD12, DLST, TSTD2, SLC15A4, PDCD6IP, APMAP, KLHL42, POMP, PKNOX1, TASOR, ASXL2, SF3B1, WDR75, MKRN1, ATL2, SMAD4, USPL1, NUP50, SCAMP2, NAA16, CNOT7, IPO9, CAP2, DCUN1D5, NDUFA5, USP22, ZBTB25, RBM4, CCDC90B, FBXW8, SBF1, TUBGCP4, NHLRC2, RBBP6, CISD1, CCDC25, SMAD2, IMMP1L, NEU3, RPL27A, GABPB1, RHOF, CDC7, SNX19, UBLCP1, KLF3, PDSS1, GNPAT, FBRSL1, LRRC41, ALKBH1, MFF, KMT2E, APLP2, SH2B1, BRCC3, SERBP1, FHIP1B, BLCAP, TRMO, MKRN2, NME1-NME2, ID1, FLVCR1, GOLGB1, GTF2A2, KDM5C, PABPC1, HADH, DR1, POP1, CISD2, COTL1, IFNAR1, SNRNP48, ARL6IP5, CCDC174, NUDCD3, SKIC8, SH3BP4, INTS7, TSC22D2, ATP6V1B2, PPP1R8, ARL5B, TMEM237, NIPA2, ZNF146, DICER1, TKT, CHMP2B, DBNL, GPR180, PSMC1, OGFRL1, EDEM3, RTCB, CMTM6, RAB30, FEM1C, PXDN, ZFR, PPP2R1B, ASB13, E2F3, COPB2, TMEM41A, SLC25A17, MIER1, SDCBP, MDH1, PWP1, EIF2AK3, PDCD11, YWHAZ, UBE2V2, ATP5PF, FBXL3, MIX23, DCAF8, HBP1, LINS1, ARMC1, EZR, TVP23B, MED17, FBXO34, MTRFR, TMPO, SLC7A1, NRBF2, SGSM3, VPS26C, ZXDC, TRAM1, TECR, MRPL42, SFT2D1, AMACR, PGRMC2, CRLS1, CPSF7, RAB8A, TIGAR, ETF1, SPSB1, GPAT4, CUL1, NDUFB9, DENR, PPP2R1A, ZNF30, PHC3, SLC3A2, IVNS1ABP, TMEM201, RPS4X, ZCCHC8, MAPKAPK2, PUS7L, TMTC3, LAMP1, LANCL1, FBXO45, SLF1, LAPTM4A, POLG, UBXN4, C21orf91, NR1D2, CYTH1, ZSCAN32, KLHL15, LMAN1, PHLPP2, RAPH1, RPL37A, CYRIB, ATF1, USP14, FUBP1, HPS5, FAM204A, TRIM13, PM20D2, SPRING1, BCL2L1, UBOX5, CBX5, NUBP1, CHMP4B, NDUFAF5, RPA2, SHLD2, CNOT8, RAB33B, VDAC2, ALG12, ATP1B3, DHCR24, RPS3, MBTPS2, ACSL4, MTRES1, GDE1, OFD1, SKI, XIAP, AP3M2, MZT1, INTS10, IRS2, ZC3H8, CHSY1, CLCN6, SLC35B3, ACAA2, MPHOSPH10, DMAC2L, PRRC1, ENO1, HEATR6, STK38, MRPL22, LPGAT1, TRIM44, RNF146, WDR1, SLC25A51, TAF8, ERH, IGF2BP1, SMARCA5, SMARCE1, RNF10, TDG, MCFD2, DGCR2, HSPH1, PPP4R2, ZC3H14, PFDN1, DYNLRB1, RBX1, DNAJB4, EIF2S2, GEN1, FBXO22, TBCCD1, EXTL2, PPP1R2, WDR11, DEK, CSDE1, BPNT2, MACROH2A1, ZC3H12C
